Source: Rummagene, which extracts columns of genes from supplementary tables. Genes are given as human symbols even where the study used another organism, and not in the table's order.

Genes (22): CDKN2A, CEBPA, DNMT3A, CSF3R, FBXW7, FLT3, CBL, BRINP3, EZH2, BRAF, ABCG2, ASXL1, DIS3, ABCB1, ADA, DCK, DCLK1, ETV6, BCORL1, DAXX, CDA, BCOR
Column: 41598_2019_48167_MOESM1_ESM.docx-1-Gene
Caption: further (Fig. 1). The alignment and variant calling pipeline is shown in Supplementary Fig. **S1**  Supplementary: Allelic Imbalance of Recurrently Mutated Genes in Acute Myeloid Leukaemia

Genes (22): GATA3, PHF6, KDM6A, IDH1, NT5C2, IL7R, MYD88, JAK1, KRAS, MPL, HRAS, KMT2A, NRAS, KIT, GATA1, JAK2, NPM1, GATA2, IDH2, JAK3, NOTCH1, HNRNPK
Column: 41598_2019_48167_MOESM1_ESM.docx-1-Gene_1
Caption: further (Fig. 1). The alignment and variant calling pipeline is shown in Supplementary Fig. **S1**  Supplementary: Allelic Imbalance of Recurrently Mutated Genes in Acute Myeloid Leukaemia

Genes (21): RAD21, SF3B1, U2AF2, PTPN11, STAG2, PTEN, SF1, TET2, SF3A1, PTPRT, SRSF2, SMC1A, SETBP1, WT1, WAC, SMC3, TP53, ZRSR2, U2AF1, RUNX1, TERT
Column: 41598_2019_48167_MOESM1_ESM.docx-1-Gene_2
Caption: further (Fig. 1). The alignment and variant calling pipeline is shown in Supplementary Fig. **S1**  Supplementary: Allelic Imbalance of Recurrently Mutated Genes in Acute Myeloid Leukaemia

Genes (5): WT1, GATA2, TET2, SRSF2, RUNX1
Column: 41598_2019_48167_MOESM1_ESM.docx-2-Gene
Caption: further (Fig. 1). The alignment and variant calling pipeline is shown in Supplementary Fig. **S1**  Supplementary: Allelic Imbalance of Recurrently Mutated Genes in Acute Myeloid Leukaemia

Paper: PMC6692371
